Source: Rummagene, which extracts columns of genes from supplementary tables. Genes are given as human symbols even where the study used another organism, and not in the table's order.

Genes (10): HIPK3, PTEN, EFNA3, TJP1, HIF1AN, SMAD7, PDCD4, HPSE, COL1A1, TP53INP1
Column: 12964_2025_Article_2630.nxml-Table_5-miRNA_target_gene

Paper: PMC12870969
